Paper: PMC12797737
Source: Rummagene, which extracts columns of genes from supplementary tables. Genes are given as human symbols even where the study used another organism, and not in the table's order.

Column: 13287_2025_4847_MOESM1_ESM.xlsx-SUPP_T1-Unnamed_20
Genes (23): ALCAM, ANPEP, BSG, CD200, CD44, CSPG4, ENG, HLA-DRB1, ITGA6, ITGB1, MCAM, MME, NANOG, NCAM1, NES, NT5E, PDGFRB, PODXL, POU5F1, SRC, TFRC, THY1, VIM

Column: 13287_2025_4847_MOESM1_ESM.xlsx-SUPP_T2-Unnamed_11
Genes (18): ALCAM, ANPEP, BSG, CD44, CSPG4, ENG, ITGA6, ITGB1, MCAM, MME, NCAM1, NES, NT5E, PDGFRB, SRC, TFRC, THY1, VIM

Column: 13287_2025_4847_MOESM1_ESM.xlsx-SUPP_T10-Unnamed_20
Genes (19): ALCAM, ANPEP, BSG, CD44, CSPG4, HLA-DRB1, ITGA6, ITGB1, MCAM, MME, NCAM1, NES, PDGFRB, PODXL, POU5F1, SRC, TFRC, THY1, VIM

Column: 13287_2025_4847_MOESM1_ESM.xlsx-SUPP_T12-Unnamed_2
Genes (598): A1BG, A2M, ABCA1, ACE, ACO1, ACO2, ACP1, ACP6, ACTA1, ACTBL2, ACTG1, ACTN1, ACTN4, ACTR2, ACTR3, ACY1, ACYP1, ADA, ADGRL2, ADIPOQ, ADPRS, AEBP1, AFM, AGA, AGT, AHCY, AHNAK, AHSG, AIFM1, AIMP1, AK2, AKR1A1, AKR1B1, AKR1B10, AKR1B15, AKR1E2, ALAD, ALB, ALDH2, ALDH9A1, ALDOA, ALDOC, ALYREF, AMBP, ANPEP, ANXA1, ANXA2, ANXA5, ANXA6, AP1B1, AP2A1, AP2B1, AP2S1, APOA1, APOD, APOE, APOH, APOM, APP, APRT, ARF4, ARG1, ARHGDIA, ARHGDIB, ARPC2, ARPC3, ARPC4, ARPC5, ARSB, ATIC, ATP5F1A, ATP5F1B, ATP6V1A, ATP6V1B2, ATP6V1D, ATRN, AZGP1, BCHE, BDH2, BGN, BLMH, BLVRA, BTD, C1QA, C1QB, C1RL, C2, C3, C4A, C5, C6, C7, C8B, C9, CA2, CA3, CAB39, CACYBP, CALD1, CALR, CALU, CAMK2D, CAND1, CANX, CAP1, CAPG, CAPN1, CAPN2, CAPNS1, CAPRIN1, CAPZA1, CAPZA2, CAPZB, CAT, CBLN1, CCN2, CCT2, CCT3, CCT8, CD14, CD248, CD36, CD44, CDC42, CDH13, CES1, CFI, CFL1, CILP, CKB, CLEC11A, CLTC, CNDP1, CNDP2, COL12A1, COL14A1, COL18A1, COL1A1, COL1A2, COL3A1, COL4A2, COL5A2, COL6A1, COL6A2, COL6A3, COMT, COPA, COPB1, COPB2, COPZ1, CORO1A, CORO1B, CORO1C, COTL1, COX6B1, CP, CPB2, CPN2, CPOX, CPQ, CRK, CRYL1, CS, CSK, CSPG4, CTSB, CTSZ, CYCS, CYGB, CYRIB, DCN, DDAH2, DDB1, DDX17, DLD, DLST, DNPEP, DPH5, DPP3, DPYSL2, DPYSL3, DSTN, ECHS1, EEF1A1, EEF1A2, EEF1G, EEF2, EFEMP1, EFHD2, EGFR, EHD2, EIF3G, EIF4A1, ELAVL1, EMILIN1, ENO1, ENO2, ENO3, ENPP3, ERAP1, ESYT1, EWSR1, F13A1, FABP4, FABP5, FAM50A, FBLN1, FBLN2, FBN1, FERMT3, FETUB, FGA, FGB, FGG, FH, FIS1, FKBP1A, FKBP2, FKBP3, FLNA, FLNB, FLRT2, FN1, FNDC1, FOLR2, FRMPD1, FSCN1, FTH1, FTL, G6PD, GALE, GALM, GALNS, GAPDH, GAPDHS, GC, GDA, GDI1, GDI2, GLB1, GLOD4, GMFB, GNB1, GNPDA1, GOT1, GOT2, GPC1, GPC6, GPI, GPS1, GPX1, GPX3, GRB2, GSN, GSR, GSS, GSTM1, GSTM5, GSTP1, H2AC21, H3-7, H4C1, HADH, HAGH, HARS1, HBA1, HBB, HEXA, HEXB, HK1, HK3, HLA-A, HLA-B, HNRNPA2B1, HNRNPAB, HNRNPF, HNRNPK, HNRNPR, HNRNPU, HP, HPRT1, HPX, HSP90AA1, HSP90AB1, HSP90B1, HSPA4, HSPA5, HSPA8, HSPD1, HSPE1, HSPG2, IDH1, IDH2, IL1RAP, ILF3, IMPA1, IMPA2, IQGAP1, ISYNA1, ITGAM, ITIH1, ITIH2, ITIH3, ITIH4, ITSN1, KCTD12, KNG1, KRT1, KRT10, KRT16, KRT2, KRT5, KRT8, KRT9, LAMA2, LAMA4, LAMB1, LAMC1, LAP3, LCAT, LCP1, LDHA, LDHB, LGALS1, LGALS3, LIFR, LMNA, LMNB1, LRG1, LRP1, LTA4H, LUM, MACROH2A1, MAN2A1, MAPK1, MAPK14, MAPK3, MARCKS, MDH1, MDH2, METAP2, MFAP4, MMP2, MRC2, MSN, MYDGF, MYH1, MYH6, MYH9, MYL6, MYL6B, NACA, NAGA, NAGLU, NAXE, NCAM1, NEXN, NID1, NIT2, NLN, NME1, NME1-NME2, NMT1, NPEPPS, NPM1, NUDC, NUDT21, NUDT3, NUTF2, OAT, OGN, ORM1, ORM2, P4HB, PABPC1, PABPC4, PAFAH1B1, PAIP1, PAK2, PARK7, PARP1, PCBP1, PCOLCE, PDCD6IP, PDE4DIP, PDIA3, PDIA4, PDIA6, PDXK, PEBP1, PEPD, PFAS, PFN1, PGAM1, PGD, PGK1, PGLYRP2, PGM1, PGM2, PGM3, PGM5, PGP, PICALM, PIGT, PITHD1, PITPNA, PITPNB, PKM, PLA2G7, PLD4, PLEC, PLG, PLS3, PLXDC2, PNP, POSTN, PPIA, PPIB, PPIC, PPM1A, PPP1CA, PPP1CB, PPP1R7, PPP2R1A, PPP3CA, PRDX1, PRDX4, PRDX5, PRDX6, PRKACA, PRRC1, PSMA1, PSMA2, PSMA3, PSMA4, PSMA5, PSMA6, PSMA7, PSMB1, PSMB2, PSMB3, PSMB4, PSMB6, PSMB7, PSME1, PSME2, PSME3, PSPH, PTBP1, PTGFRN, PTK7, PUF60, PXDN, PYGB, PYGL, PZP, QPRT, RAB11B, RAB13, RAB15, RAB5C, RAB7A, RAC1, RACK1, RAD23B, RAN, RAP1A, RBBP9, RBP1, RBP4, RHEB, RHOC, RNASE4, RPIA, RPL10A, RPL12, RPL14, RPL15, RPL18, RPL5, RPL7, RPL9, RPLP0, RPS11, RPS12, RPS15A, RPS16, RPS2, RPS20, RPS27A, RPS3, RPS4X, RPS9, RPSA, RRBP1, RSU1, S100A11, S100B, SELENBP1, SEPHS1, SERPINA1, SERPINA3, SERPINA6, SERPINA7, SERPINB1, SERPINB10, SERPINC1, SERPIND1, SERPINE1, SERPINE2, SERPINF1, SERPINF2, SERPING1, SERPINH1, SET, SH3BGRL, SH3BGRL3, SHBG, SMPDL3A, SNCG, SNRPD1, SNRPE, SNX5, SOD1, SOD2, SPARC, SPON1, SPTAN1, SPTBN1, SRSF7, ST13, STX8, SVEP1, SYNCRIP, TAGLN, TAGLN2, TALDO1, TF, TFG, TGFBI, TGFBR3, THBS1, THBS2, THOP1, TKT, TLN1, TNC, TPI1, TPM1, TPM3, TPM4, TPT1, TSN, TTR, TUBA1C, TUBA4A, TUBB, TUBB3, TUBB4A, TUBB6, TWF2, TXN, TXNDC17, TXNDC5, TXNL1, TXNRD1, U2AF2, UAP1, UBE2I, UBE2K, UBE2L3, UBE2N, UBE2V2, UFC1, UFD1, UGDH, UGP2, UQCRB, VASN, VAT1, VCAN, VCL, VCP, VIM, VPS13A, VPS26A, VPS29, VTN, WARS1, WDR1, XDH, XPNPEP1, YKT6, YWHAE, YWHAG, YWHAQ, YWHAZ, ZNF324

Column: 13287_2025_4847_MOESM1_ESM.xlsx-SUPP_T12-Unnamed_3
Genes (608): A1BG, A2M, ABCA1, ACE, ACO1, ACO2, ACP1, ACP6, ACTA1, ACTBL2, ACTG1, ACTN1, ACTN4, ACTR2, ACTR3, ACY1, ACYP1, ADA, ADGRL2, ADIPOQ, ADPRS, AEBP1, AFM, AGA, AGT, AHCY, AHNAK, AHSG, AIFM1, AIMP1, AK2, AKR1A1, AKR1B1, AKR1B10, AKR1B15, AKR1E2, ALAD, ALB, ALDH2, ALDH9A1, ALDOA, ALDOC, ALYREF, AMBP, ANPEP, ANXA1, ANXA2, ANXA5, ANXA6, AP1B1, AP2A1, AP2B1, AP2S1, APOA1, APOD, APOE, APOH, APOM, APP, APRT, ARF1, ARF4, ARG1, ARHGDIA, ARHGDIB, ARPC2, ARPC3, ARPC4, ARPC5, ARSB, ATIC, ATP5F1A, ATP5F1B, ATP6V1A, ATP6V1B2, ATP6V1D, ATRN, AZGP1, BCHE, BDH2, BGN, BLMH, BLVRA, BTD, C1QA, C1QB, C1RL, C2, C3, C4A, C5, C6, C7, C8B, C9, CA2, CA3, CAB39, CACYBP, CALD1, CALM1, CALR, CALU, CAMK2D, CAND1, CANX, CAP1, CAPG, CAPN1, CAPN2, CAPNS1, CAPRIN1, CAPZA1, CAPZA2, CAPZB, CAT, CBLN1, CCN2, CCT2, CCT3, CCT8, CD14, CD248, CD36, CD44, CDC42, CDH13, CES1, CFI, CFL1, CILP, CKB, CLEC11A, CLTC, CNDP1, CNDP2, COL12A1, COL14A1, COL18A1, COL1A1, COL1A2, COL3A1, COL4A2, COL5A2, COL6A1, COL6A2, COL6A3, COMT, COPA, COPB1, COPB2, COPZ1, CORO1A, CORO1B, CORO1C, COTL1, COX6B1, CP, CPB2, CPN2, CPOX, CPQ, CRK, CRYL1, CS, CSK, CSPG4, CTSB, CTSZ, CYCS, CYGB, CYRIB, DCN, DDAH2, DDB1, DDX17, DLD, DLST, DNPEP, DPH5, DPP3, DPYSL2, DPYSL3, DSTN, ECHS1, EEF1A1, EEF1A2, EEF1G, EEF2, EFEMP1, EFHD2, EGFR, EHD2, EIF3G, EIF4A1, ELAVL1, EMILIN1, ENO1, ENO2, ENO3, ENPP3, ERAP1, ESYT1, EWSR1, F13A1, FABP4, FABP5, FAM50A, FBLN1, FBLN2, FBN1, FERMT3, FETUB, FGA, FGB, FGG, FH, FIS1, FKBP1A, FKBP2, FKBP3, FLNA, FLNB, FLRT2, FN1, FNDC1, FOLR2, FRMPD1, FSCN1, FTH1, FTL, G6PD, GALE, GALM, GALNS, GAPDH, GAPDHS, GC, GDA, GDI1, GDI2, GLB1, GLOD4, GMFB, GNB1, GNPDA1, GOT1, GOT2, GPC1, GPC6, GPI, GPS1, GPX1, GPX3, GRB2, GSN, GSR, GSS, GSTM1, GSTM5, GSTP1, H2AC11, H2AC21, H2BC12, H3-7, H4C1, HADH, HAGH, HARS1, HBA1, HBB, HBG1, HEXA, HEXB, HK1, HK3, HLA-A, HLA-B, HNRNPA2B1, HNRNPAB, HNRNPF, HNRNPK, HNRNPR, HNRNPU, HP, HPRT1, HPX, HSP90AA1, HSP90AB1, HSP90B1, HSPA4, HSPA5, HSPA8, HSPD1, HSPE1, HSPG2, IDH1, IDH2, IL1RAP, ILF3, IMPA1, IMPA2, INS, IQGAP1, ISYNA1, ITGAM, ITIH1, ITIH2, ITIH3, ITIH4, ITSN1, KCTD12, KNG1, KRT1, KRT10, KRT16, KRT2, KRT5, KRT8, KRT9, LAMA2, LAMA4, LAMB1, LAMC1, LAP3, LCAT, LCP1, LDHA, LDHB, LGALS1, LGALS3, LGALS9, LIFR, LMNA, LMNB1, LRG1, LRP1, LTA4H, LUM, MACROH2A1, MAN2A1, MAPK1, MAPK14, MAPK3, MARCKS, MDH1, MDH2, METAP2, MFAP4, MMP2, MRC2, MSN, MYDGF, MYH1, MYH6, MYH9, MYL6, MYL6B, NACA, NAGA, NAGLU, NAXE, NCAM1, NEXN, NID1, NIT2, NLN, NME1, NME1-NME2, NMT1, NPEPPS, NPM1, NUDC, NUDT21, NUDT3, NUTF2, OAT, OGN, ORM1, ORM2, P4HB, PABPC1, PABPC4, PAFAH1B1, PAIP1, PAK2, PARK7, PARP1, PCBP1, PCOLCE, PDCD6IP, PDE4DIP, PDIA3, PDIA4, PDIA6, PDXK, PEBP1, PEPD, PFAS, PFN1, PGAM1, PGD, PGK1, PGLYRP2, PGM1, PGM2, PGM3, PGM5, PGP, PICALM, PIGT, PITHD1, PITPNA, PITPNB, PKM, PLA2G7, PLD4, PLEC, PLG, PLS3, PLXDC2, PNP, POSTN, PPIA, PPIB, PPIC, PPM1A, PPP1CA, PPP1CB, PPP1R7, PPP2R1A, PPP3CA, PRDX1, PRDX4, PRDX5, PRDX6, PRKACA, PRRC1, PSMA1, PSMA2, PSMA3, PSMA4, PSMA5, PSMA6, PSMA7, PSMB1, PSMB2, PSMB3, PSMB4, PSMB6, PSMB7, PSME1, PSME2, PSME3, PSPH, PTBP1, PTGFRN, PTK7, PUF60, PXDN, PYGB, PYGL, PZP, QPRT, RAB11B, RAB13, RAB15, RAB5C, RAB7A, RAC1, RACK1, RAD23B, RAN, RAP1A, RBBP9, RBP1, RBP4, RHEB, RHOC, RNASE4, RPIA, RPL10A, RPL12, RPL14, RPL15, RPL18, RPL5, RPL7, RPL9, RPLP0, RPS11, RPS12, RPS15A, RPS16, RPS2, RPS20, RPS27A, RPS3, RPS4X, RPS9, RPSA, RRBP1, RSU1, S100A11, S100B, SELENBP1, SEPHS1, SERPINA1, SERPINA3, SERPINA6, SERPINA7, SERPINB1, SERPINB10, SERPINC1, SERPIND1, SERPINE1, SERPINE2, SERPINF1, SERPINF2, SERPING1, SERPINH1, SET, SH3BGRL, SH3BGRL3, SHBG, SMPDL3A, SNCG, SNRPD1, SNRPE, SNRPG, SNX5, SOD1, SOD2, SPARC, SPON1, SPTAN1, SPTBN1, SRSF7, ST13, STX8, SUMO2, SVEP1, SYNCRIP, TAGLN, TAGLN2, TALDO1, TF, TFG, TGFBI, TGFBR3, THBS1, THBS2, THOP1, TKT, TLN1, TNC, TPI1, TPM1, TPM3, TPM4, TPT1, TSN, TTR, TUBA1C, TUBA4A, TUBB, TUBB3, TUBB4A, TUBB6, TWF2, TXN, TXNDC17, TXNDC5, TXNL1, TXNRD1, U2AF2, UAP1, UBE2D2, UBE2I, UBE2K, UBE2L3, UBE2N, UBE2V2, UFC1, UFD1, UGDH, UGP2, UQCRB, VASN, VAT1, VCAN, VCL, VCP, VIM, VPS13A, VPS26A, VPS29, VTN, WARS1, WDR1, XDH, XPNPEP1, YKT6, YWHAE, YWHAG, YWHAQ, YWHAZ, ZNF324
